Paper: PMC12005833
Gene lists read by software from the paper's tables and supplementary files (Rummagene). Names were converted to human gene symbols, whatever the organism studied; row order is not kept.

Column: TPJ-122-0-s004.pdf-7-Combined; TPJ-122-0-s004.pdf-10-Combined
Genes (5): C3, C6, C2, C4A, C5

Column: TPJ-122-0-s005.xlsx-Combined-Parameter
Genes (7): C7, C2, C5, C4A, C6, C9, C3
